Paper: PMC12455993
Source: Rummagene, which extracts columns of genes from supplementary tables. Genes are given as human symbols even where the study used another organism, and not in the table's order.

Column: jvi.00962-25-s0002.xlsx-HITS_LIST-Treatment
Genes (177): ARRB2 SNX1 BIN1 AP2A1 ATP6V0A1 STT3B AP2B1 PI4KA RAB7B ARPC4 VCP EPN1 RAB5C AP3D1 RAB3B HIP1 NSF CLTC AMPH DNM2 EPS15L1 SYNJ1 VAPB MAP1LC3A MAP4K2 ROCK2 VPS4A CAV2 LIMK1 SURF4 HERPUD1 CCT7 NEDD4 CBL ARFIP2 CCT6B SYT1 SH3GLB2 ACTR2 SNX2 RAB3D AP2M1 ARF4 GORASP1 EPN3 RHOA WAS TNIK CAV3 SLC35B2 RAB1A CAV1 ARF6 RAB4A PIP5K1A DDOST ATM VAMP2 SNAP91 RAB29 RPN2 EI24 EEA1 EPN2 SH3GLB1 CCT5 ATG12 ARPC5 ASAP2 MAPK8IP3 AP1M1 ROCK1 HGS RAB2A CLTCL1 ITSN2 FYN CLTB RAB8B SYT2 EFS CDIPT VPS36 RAB10 CLINT1 C1QA GBF1 DIAPH1 RAB11FIP5 DNM1 WASF2 RAB11A RAB5B RAB3A SLC35A2 ARPC1B COPG1 SAR1A PIK3C2G GIT1 MAPK8IP1 RPN1 CFL1 ARRB1 CIB1 DNM3 NEDD4L PDCD6IP ARPC3 SEC22B C4A TSG101 CHP1 BECN1 RAB3C RAB6B ARL1 COG1 PACSIN1 STT3A CLTA IP6K3 RAB11B CIB3 VAV2 QSOX2 ERLEC1 CDC42 STAU1 ITSN1 DAB2 RAB5A PACSIN3 GRM4 AP2A2 GRB2 LPCAT1 EZR RAC1 ERC1 HIP1R ADAM10 AP1B1 EPS15 ACTR3 CAMK1 VAMP1 AP1M2 ARF1 AP4E1 TMEM165 CCT2 CYTH3 SEC13 COMMD4 RAB8A WASF1 PICALM PIK3CG CCT3 MAPK8IP2 PDIA3 SYNJ2 SCAMP3 WASF3 COPB2 CIB2 RAB6A SCFD1 VAPA MAGT1 COPA PAK1 RAB4B CBLB CBLC ARPC2

Column: jvi.00962-25-s0003.xlsx-Hits_Scores_Knockdwon_for_All_s-Gene_Symbol
Genes (10): RPN1 GRM4 COPA COPB2 GBF1 VAV2 EEA1 DNM1 VCP COPG1
